Paper: PMC12250126
Gene lists read by software from the paper's tables and supplementary files (Rummagene). Names were converted to human gene symbols, whatever the organism studied; row order is not kept.

Column: ijms-26-06190.nxml-Table_1-Gene
Genes (6): BDNF, GAPDH, NGF, NTF4, NTRK2, PPIC
